Paper: PMC6592777 (part 13 of 13)
Gene lists read by software from the paper's tables and supplementary files (Rummagene). Names were converted to human gene symbols, whatever the organism studied; row order is not kept.

Column: NIHMS1525330-supplement-Dataset_1.xlsx-KB02-SLF_10_µM_in_situ_Rep2-Symbol
Caption: engaged (> 75%) by KB02-SLF (10 µM, 2 h) in HEK293T cells by isoTOP-ABPP (**Supplementary Dataset 1**)
Genes (1508): AAAS, AARS1, AASDHPPT, ABCE1, ABCF2, ABRACL, ABRAXAS1, ABT1, ACAA1, ACADSB, ACAT1, ACAT2, ACBD6, ACIN1, ACLY, ACOT2, ACSF2, ACSL3, ACTB, ACTN1, ACTN2, ACTN3, ACTN4, ACTR2, ACTR3, ACTRT1, ADA, ADAR, ADD1, ADI1, ADISSP, ADSL, AFG2A, AGAP1, AGAP3, AGO2, AHCYL1, AHCYL2, AHNAK, AHSG, AIMP2, AIP, AK2, AKAP1, AKAP10, AKAP12, AKAP17A, AKAP8, AKAP8L, AKR1B1, AKT1, AKT2, AKT3, ALDH18A1, ALDH1L2, ALDH5A1, ALDH7A1, ALDH9A1, ALDOA, ALKBH2, ALKBH5, ALKBH6, AMMECR1, AMMECR1L, AMOT, AMPD2, ANAPC10, ANAPC16, ANAPC5, ANAPC7, ANGEL1, ANKLE2, ANKRD17, ANKRD39, ANKRD54, ANLN, ANXA5, ANXA7, APBB1, APOBEC3C, APOOL, ARAF, ARCN1, ARF4, ARF5, ARFGAP3, ARFRP1, ARHGAP21, ARID1A, ARID2, ARL1, ARL2BP, ARL3, ARL6, ARL6IP4, ARL6IP6, ARL8A, ARL8B, ARMC1, ARMCX3, ARPC1A, ARPC2, ARPIN-AP3S2, ARV1, ASCC3, ASF1B, ASH2L, ATG4B, ATOX1, ATP5F1C, ATP5F1E, ATP5PD, ATP5PO, ATP6V1A, ATP6V1G1, ATXN10, ATXN2L, ATXN7L3B, AURKA, AVEN, BAG1, BAG3, BAK1, BAZ1A, BBX, BCAT2, BCCIP, BCL10, BCLAF1, BCOR, BET1, BLM, BLOC1S2, BLOC1S3, BLOC1S5, BMP2K, BOD1, BOD1L1, BOLA3, BOP1, BORCS7, BPNT1, BRAF, BRCC3, BRD7, BRD8, BRIX1, BRK1, BTF3, BUB1, BUB1B, BUB3, BZW1, C17orf75, C18orf21, C21orf91, C2CD5, C3orf38, C5orf22, C8orf33, C8orf76, C8orf82, C9orf78, CA8, CAD, CAMSAP2, CAND1, CAP1, CAPN2, CAPZB, CARM1, CARS1, CASP2, CASP6, CASP8, CBS, CBX3, CBX4, CBX5, CBX8, CCDC117, CCDC85B, CCDC85C, CCNB1, CCNB2, CCT2, CCT3, CCT4, CCT5, CCT7, CCT8, CD2AP, CD320, CDC123, CDC25C, CDC34, CDC37L1, CDC42, CDC42EP1, CDC45, CDC73, CDCA8, CDK2, CDK4, CDK6, CDK8, CDKAL1, CDKN2AIP, CDKN3, CEBPB, CELF1, CENPH, CENPK, CEP170B, CEP44, CEP55, CFAP97, CFL1, CGGBP1, CHAF1A, CHCHD2, CHD4, CHEK1, CHEK2, CHERP, CHLSN, CHMP5, CHORDC1, CHRAC1, CHUK, CIAO1, CIAPIN1, CINP, CIP2A, CIRSR, CISD2, CKB, CKMT1B, CKMT2, CLCC1, CLIC1, CLIC4, CLIC5, CLN5, CLPX, CLTB, CLTC, CMC1, CNBP, CNN2, CNN3, CNOT12, CNOT6, COASY, COG1, COIL, COMMD6, COMMD7, COMMD9, COMT, COQ8A, CORO1C, CORO7, COX11, COXFA4, CPNE3, CPOX, CPPED1, CPSF1, CPSF4, CPSF6, CPTP, CRBN, CRKL, CRLF3, CRLS1, CRTC2, CRYZL1, CS, CSE1L, CSK, CSNK2A2, CSRP2, CSTF2, CSTF2T, CTBP1, CTBP2, CTIF, CTPS1, CTSB, CTSC, CTSD, CTTN, CTU2, CUL3, CUTC, CWF19L1, CXorf38, CYRIB, DARS1, DARS2, DAXX, DBN1, DBNL, DCAF13, DCAF16, DCAF7, DCAF8, DCK, DCTN1, DCTN3, DCTN4, DCTPP1, DCUN1D1, DCUN1D5, DCXR, DDA1, DDT, DDTL, DDX1, DDX10, DDX17, DDX19A, DDX19B, DDX20, DDX21, DDX24, DDX5, DDX51, DDX52, DDX54, DDX59, DDX6, DENND4C, DFFA, DFFB, DGCR6L, DHCR24, DHPS, DHX30, DHX57, DHX9, DIAPH1, DIS3, DNAAF10, DNAAF5, DNAJA1, DNAJC1, DNAJC7, DNM1L, DNMT1, DOCK7, DPYSL2, DRG1, DSC2, DSC3, DSG2, DSP, DSTN, DTNA, DTYMK, DUS2, DUS3L, DUSP11, DUT, DYNC1H1, DYNC1LI1, DYNLL1, ECHS1, ECT2, EEF1A1, EEF1G, EEF2, EEFSEC, EFHD2, EFNB1, EGLN1, EIF1, EIF1AD, EIF1B, EIF2AK1, EIF2B3, EIF2B4, EIF2D, EIF2S3, EIF3B, EIF3CL, EIF3D, EIF3F, EIF3G, EIF3H, EIF3I, EIF3J, EIF3L, EIF3M, EIF4A1, EIF4E3, EIF4ENIF1, EIF4G1, EIF5AL1, EIF6, ELAC2, ELL, ELMOD2, ELOB, ELOC, ELP1, ELP2, ELP4, ELP6, ENY2, EPB41L2, EPB41L5, EPHX4, EPRS1, ERAL1, ERC1, ERCC3, ERH, ERI1, ERI3, ERO1A, ESS2, ETFA, ETFB, ETHE1, EXO1, EXOSC3, EXOSC4, EXOSC5, EXOSC6, EXOSC7, EXOSC9, FABP5, FADD, FAM120A, FAM177A1, FAM216A, FAM222B, FANCD2, FARSA, FARSB, FASN, FASTKD5, FBL, FBXO5, FDFT1, FHL1, FHL2, FHL3, FHOD1, FKBP4, FKBP8, FLAD1, FLCN, FLNA, FLNB, FLYWCH2, FN3KRP, FOXC1, FOXJ2, FOXK1, FPGS, FTO, FUBP1, FUBP3, FYTTD1, GABPA, GAK, GAPDH, GAPVD1, GART, GATA6, GATAD2B, GBA1, GCAT, GCLC, GDE1, GEMIN2, GEMIN5, GEMIN6, GEMIN7, GET4, GFPT1, GFUS, GGPS1, GIGYF2, GINS3, GLA, GLO1, GLRX, GLRX2, GLRX3, GLRX5, GLUD1, GLUD2, GLUL, GMPPA, GMPPB, GMPR2, GMPS, GNB1, GNB1L, GNB2, GNB4, GNG10, GNL2, GNL3, GNL3L, GOLPH3, GOLPH3L, GOPC, GPATCH4, GPN3, GPSM1, GPX4, GRB2, GRIPAP1, GRSF1, GRWD1, GSK3B, GSPT1, GSPT2, GSR, GSTM3, GSTO1, GSTP1, GTF2A2, GTF2B, GTF2E2, GTF2H1, GTF2H2C_2, GTF2I, GTSE1, GTSF1, HADHA, HADHB, HARS1, HAT1, HAUS7, HAUS8, HCCS, HCFC1, HDAC1, HDGF, HEATR3, HELLS, HEXIM1, HGH1, HINT1, HINT3, HJURP, HK1, HK2, HLA-A, HLA-B, HLA-C, HMGB1, HMGB2, HMOX2, HNRNPA2B1, HNRNPA3, HNRNPC, HNRNPF, HNRNPH1, HNRNPH2, HNRNPK, HNRNPL, HNRNPLL, HNRNPM, HNRNPR, HNRNPU, HNRNPUL2, HOXA11, HOXA5, HOXB5, HOXB6, HOXD13, HPRT1, HSD17B10, HSDL1, HSDL2, HSP90AA1, HSP90AB1, HSPA4, HSPA4L, HSPA9, HSPBP1, HSPD1, HSPH1, HTATSF1, HUWE1, IAH1, IBA57, ID1, IDH1, IDH2, IDH3A, IFRD2, IFT22, IFT27, IFT74, IL17RA, ILK, ILKAP, IMPACT, IMPDH2, INTS10, IPO4, IPO5, IQGAP1, IRF2BP1, IRF2BP2, IRF4, IRGQ, IRS4, ISCA2, ISCU, IST1, ISYNA1, ITGB3BP, ITPA, ITPK1, IVNS1ABP, JPH1, KAT8, KATNA1, KCTD12, KCTD3, KDM3B, KEAP1, KHDRBS1, KLC1, KLC4, KLF16, KLHDC4, KNOP1, KNSTRN, KPNA1, KPNA2, KPNA5, KPNA6, KRI1, L2HGDH, L3HYPDH, LAGE3, LAMTOR2, LAMTOR4, LAMTOR5, LANCL2, LAP3, LARP4, LARS1, LARS2, LAS1L, LCMT1, LCP1, LDHB, LEMD3, LGMN, LIMD1, LIMS1, LIN28B, LIN7A, LIN7C, LLGL1, LMNB1, LRBA, LRRC40, LRRC41, LRRC59, LRWD1, LSM14A, LSM14B, LSM7, LTAP1, LUC7L2, LUC7L3, LUZP1, LYPLA2, LYPLAL1, LYRM7, MACF1, MAD2L1, MAEA, MAF1, MAP2K2, MAP2K3, MAP2K4, MAP2K6, MAP2K7, MAP3K20, MAP3K7, MAP4, MAP7D1, MAP7D2, MAPK10, MAPK8, MAPK9, MAPKAPK2, MAPKAPK3, MAPRE1, MARCKSL1, MARS2, MAT2A, MBD2, MBD3, MCCC2, MCM3, MCM6, MCM7, MCMBP, MDC1, MDH2, MECR, MED26, MED29, MED4, MED8, MED9, MELK, MEPCE, METAP1, METTL16, METTL2A, METTL9, MGME1, MGST1, MICALL1, MICOS10, MICOS13, MIEN1, MIF, MIF4GD, MINDY3, MIOS, MIS18A, MIX23, MKRN1, MLST8, MMAB, MMADHC, MMS19, MOB4, MOCS2, MPC2, MPG, MPI, MPP1, MPP2, MPZL1, MRE11, MRGBP, MRI1, MRM3, MRNIP, MRPL12, MRPL20, MRPL21, MRPL33, MRPL37, MRPL39, MRPS11, MRPS12, MRPS18A, MRPS25, MRPS30, MRPS5, MRPS6, MSH6, MSRB2, MSTO1, MT-ND3, MTA1, MTCH1, MTCH2, MTERF4, MTFR1, MTG1, MTHFD1L, MVB12A, MVD, MYBBP1A, MYBL2, MYH10, MYH11, MYH14, MYH9, MYL6, MZT1, NAA10, NAA15, NAA30, NAA40, NABP2, NACC1, NACC2, NASP, NBN, NCAPD2, NCAPD3, NCAPH, NCAPH2, NCBP1, NCDN, NCOA5, NDC1, NDC80, NDRG3, NDUFA5, NDUFA8, NDUFS3, NDUFV1, NECAP1, NEK7, NEK9, NELFA, NELFCD, NEMP1, NFKB1, NFS1, NFU1, NFX1, NHLRC2, NHP2, NIPSNAP1, NIT2, NKRF, NMD3, NME2, NME3, NME6, NOA1, NOC2L, NOL10, NOL6, NONO, NOP16, NOP56, NOP58, NOSIP, NPEPPS, NR2F2, NSA2, NSDHL, NSMCE3, NSRP1, NSUN5, NT5DC1, NT5DC3, NTMT1, NTPCR, NUB1, NUBP1, NUBP2, NUDC, NUDCD1, NUDT16L1, NUDT4, NUDT8, NUF2, NUFIP2, NUMA1, NUP155, NUP214, NUP35, NUP50, NUP54, NUP62, NUP85, NUP93, NUP98, NUTF2, NVL, NXT1, NXT2, OAT, OBI1, OCIAD1, OCRL, OGA, OGFR, OLA1, OPA1, ORC4, ORC5, ORC6, OSBPL11, OSGEP, OSTC, OTUB1, OTUD5, OTUD6B, OTULIN, PA2G4, PABPC1, PABPC4, PABPN1, PABPN1L, PACSIN3, PAICS, PALD1, PALS1, PAPOLG, PARD6B, PBK, PC, PCBP1, PCBP2, PCLAF, PCMT1, PCNA, PDCD11, PDCD2L, PDCD6IP, PDCL, PDE12, PDF, PDLIM1, PDLIM5, PDS5A, PEBP1, PECR, PELO, PEPD, PES1, PEX11B, PEX5, PFAS, PFKFB2, PFN1, PGK1, PGP, PGRMC2, PHAX, PHC2, PHF10, PHF3, PHF5A, PHF6, PHGDH, PI4K2A, PI4KB, PICK1, PIGH, PIN1, PITPNB, PITX1, PKM, PLA2G4A, PLA2R1, PLCG1, PLEC, PLK1, PLOD1, PLS3, PLSCR1, PMAIP1, PML, POGZ, POLA1, POLA2, POLDIP3, POLE, POLE4, POLR1B, POLR1E, POLR1G, POLR2G, POLR2I, POLRMT, POP1, POP5, PPA1, PPAT, PPCDC, PPIA, PPIL1, PPM1G, PPME1, PPP2CA, PPP2CB, PPP2R1A, PPP2R2A, PPP2R5D, PPP5C, PPP6C, PPP6R3, PRAF2, PRC1, PRDX1, PRDX2, PRDX3, PRDX4, PRDX5, PRDX6, PREP, PRKAA2, PRKAR2A, PRKCSH, PRKDC, PRKRA, PRMT1, PRORP, PROSER1, PRP4K, PRPF40A, PRPF6, PRPS1, PRPS1L1, PRPS2, PRPSAP1, PRPSAP2, PRRC2C, PSMA1, PSMA4, PSMB2, PSMC1, PSMC2, PSMC4, PSMC5, PSMC6, PSMD1, PSMD10, PSMD12, PSMD13, PSMD14, PSMD2, PSMD8, PSMD9, PSME3, PSMG1, PSMG4, PTBP1, PTGES2, PTGES3, PTPN11, PUF60, PUM1, PURA, PURB, PXN, PYCR1, PYCR2, PYGB, QTRT2, R3HCC1, RAB12, RAB14, RAB18, RAB21, RAB28, RAB29, RAB39A, RAB3GAP2, RABEPK, RAC1, RAC3, RACK1, RAD1, RAD18, RAD21, RAD50, RAD51C, RAD54L2, RAF1, RAN, RANBP2, RANBP3, RANBP9, RANGAP1, RARS1, RARS2, RASSF2, RAVER2, RB1, RBBP4, RBBP7, RBM14, RBM25, RBM26, RBM39, RBM5, RBM6, RBM8A, RBMXL1, RBPJ, RCC2, RCCD1, RDH14, REEP5, RELA, RFC2, RFC5, RFLNB, RGPD2, RGPD3, RGPD6, RHOA, RHOC, RHOQ, RICTOR, RILPL1, RIMOC1, RIOK2, RLIG1, RNF113A, RNF114, RNF2, RNF220, RNF40, RNF7, RPA1, RPA2, RPAP2, RPIA, RPL10, RPL11, RPL12, RPL13A, RPL14, RPL17, RPL18, RPL18A, RPL23, RPL24, RPL27A, RPL28, RPL3, RPL30, RPL32, RPL34, RPL36AL, RPL37, RPL4, RPL5, RPLP0, RPLP1, RPN1, RPP14, RPP25L, RPP30, RPP38, RPRD1A, RPRD2, RPS11, RPS12, RPS17, RPS2, RPS20, RPS21, RPS23, RPS27, RPS27A, RPS27L, RPS28, RPS3, RPS3A, RPS4X, RPS5, RPS6, RPS6KA1, RPS6KA2, RPS6KA3, RPS6KA6, RPS8, RPSA2, RPUSD3, RRM1, RRM2, RRP1B, RRP8, RRS1, RSBN1, RSL1D1, RSRC2, RTKN, RTN3, RTN4, RTRAF, RUFY1, RXRB, S100A11, SAAL1, SAC3D1, SAFB, SAFB2, SAMHD1, SAMM50, SAP30BP, SARAF, SART1, SCAF11, SCAF8, SCML2, SCRN1, SCRN3, SDHA, SDHAF3, SEC13, SEC23IP, SEC61B, SEC62, SEC63, SERBP1, SETD1A, SF1, SF3A1, SF3B6, SFRP2, SGTA, SH3GL1, SHB, SHMT2, SHTN1, SIN3A, SIRT1, SIVA1, SIX1, SIX4, SIX5, SKIC2, SKP1, SLBP, SLC25A10, SLC25A4, SLC25A5, SLC25A6, SLC27A4, SLC38A2, SLC4A1AP, SLC5A6, SLK, SMARCAD1, SMARCC1, SMC1A, SMC4, SMNDC1, SMS, SMU1, SNAP23, SNAP47, SNAPIN, SNRNP200, SNRNP70, SNRPA1, SNRPE, SNRPF, SNTB2, SNU13, SNX1, SNX6, SNX8, SOAT1, SOD1, SON, SORBS3, SP1, SPAG7, SPART, SPAST, SPC25, SPCS2, SPOP, SPRYD4, SPTLC1, SPTY2D1, SQSTM1, SRBD1, SRP68, SRP9, SRPK1, SRPRA, SRPRB, SRRM2, SRSF3, SRSF9, SSB, SSNA1, STAG2, STAU1, STEEP1, STIM2, STIP1, STK26, STK38, STK38L, STRAP, STRBP, STT3B, STUB1, STXBP4, SUCLG1, SUGP2, SUGT1, SUN1, SUPT16H, SUPT5H, SUZ12, SVBP, SYMPK, SYNCRIP, TACC3, TAF4, TAF5L, TAF9, TAF9B, TAGLN2, TARBP2, TARDBP, TASOR, TBC1D13, TBC1D15, TBC1D4, TBCB, TBCE, TBL3, TCERG1, TCF25, TCP1, TDG, TDRD7, TDRKH, TELO2, TEPSIN, TES, TESC, TEX264, THAP11, THEM6, THNSL1, THOC1, THOC3, THOC6, THOC7, THOP1, THUMPD3, TIGAR, TIPRL, TK1, TLE3, TLE4, TLK1, TMA16, TMEM177, TMEM214, TMLHE, TMOD3, TMPO, TMT1A, TMT1B, TOE1, TOMM40, TOP1, TP53, TP53BP1, TPI1, TPMT, TPT1, TPX2, TRAF2, TRAP1, TRAPPC1, TRAPPC4, TRIM28, TRIM9, TRIP4, TRIP6, TRIR, TRMT1, TRMT10C, TRMT112, TRMT1L, TRMT2A, TRMT61A, TRNT1, TSC22D3, TSEN15, TSFM, TSLIG3B, TSN, TSPYL1, TSR2, TSR3, TSSC4, TTC1, TTC4, TTK, TTLL12, TUBA1A, TUBA3D, TUBA4A, TUBA8, TUBB, TUBB4B, TUBB6, TUFM, TWF2, TXLNA, TXLNG, TXN, TXN2, TXNDC12, TXNDC17, TXNDC5, TXNRD2, TYMS, U2SURP, UBA1, UBA2, UBA3, UBAP2, UBE2D2, UBE2D3, UBE2E1, UBE2E2, UBE2E3, UBE2G2, UBE2L3, UBE2O, UBE2S, UBE2V1, UBL5, UBLCP1, UBN2, UBQLN4, UBR7, UBXN8, UCHL1, UCK2, UGDH, UIMC1, ULBP3, UMPS, UNC119B, UNC45A, UPP1, UQCRC2, UROD, USO1, USP10, USP22, USP4, USP9X, USP9Y, UTP15, VASP, VBP1, VCP, VDAC1, VDAC2, VDAC3, VHL, VIM, VKORC1, VRK1, WAC, WAPL, WARS1, WDFY1, WDR18, WDR33, WDR4, WDR45B, WDR6, WDR77, WDR89, WTAP, XPNPEP1, XPO1, XPO5, XPR1, XRCC5, XYLB, YAE1, YEATS4, YES1, YTHDC2, YTHDF2, YWHAE, YWHAG, YWHAQ, YWHAZ, ZBTB21, ZC3H4, ZC3H7B, ZC3HAV1, ZCCHC8, ZDHHC18, ZFAND2B, ZFP91, ZFYVE16, ZGPAT, ZHX1-C8orf76, ZMAT2, ZNF106, ZNF195, ZNF280C, ZNF318, ZNF346, ZNF503, ZNF638, ZNF668, ZNHIT2, ZNHIT3, ZNRD2, ZRANB2, ZWILCH

Column: NIHMS1525330-supplement-Dataset_1.xlsx-E3_proteins_from_isoTOP-ABPP-Symbol; NIHMS1525330-supplement-Dataset_1.xlsx-E3_sites_from_isoTOP-ABPP-Symbol
Caption: engaged (> 75%) by KB02-SLF (10 µM, 2 h) in HEK293T cells by isoTOP-ABPP (**Supplementary Dataset 1**)
Genes (211): ABTB3, ANAPC10, ANAPC11, ANAPC15, ANAPC16, ANAPC2, ANAPC5, ANAPC7, ANKFY1, APPBP2, ARIH1, ARIH2, ASB1, ASB9, ATRX, BABAM2, BACH1, BACH2, BCL6, BIRC6, BRAP, BRCA1, BTBD10, CAND1, CBL, CBLB, CBLL1, CBX4, CCDC22, CDC16, CDC23, CDC27, CDC73, CNOT4, COMMD5, COMMD6, COMMD9, CRBN, CUL2, CUL3, CUL4A, CUL4B, CUL5, DCAF1, DCAF12, DCAF13, DCAF16, DCAF5, DCAF7, DCUN1D1, DDB1, DDB2, DTL, DTX2, DTX3L, EGR2, ELOA, ELOB, ELOC, FBXL18, FBXL6, FBXO22, FBXO30, FBXO4, FBXO5, FBXO7, FBXO9, FEM1B, GAN, HECTD1, HECTD4, HECW1, HECW2, HERC1, HERC2, HERC4, HINT1, HLTF, HUWE1, IRF2BP1, IRF2BP2, IRF2BPL, ITCH, IVNS1ABP, KBTBD11, KBTBD2, KBTBD4, KBTBD8, KCTD12, KCTD3, KCTD5, KDM2A, KEAP1, KLHDC3, KLHL11, KLHL36, KLHL5, LGALS3BP, LRR1, LRRC41, LRSAM1, MARCHF5, MARCHF6, MED8, MEX3C, MGRN1, MID1, MKRN1, MKRN3, MSL1, MYCBP2, NACC1, NACC2, NEDD4, NEDD4L, NFX1, NOSIP, NSD2, NSMCE2, OBI1, OTUD7A, OTUD7B, PATZ1, PCBP2, PCGF5, PDLIM2, PELI1, PHRF1, PIAS2, PIAS3, PIAS4, PML, PPIL2, PRPF19, RAD18, RANBP2, RBBP6, RFFL, RFWD3, RING1, RNF113A, RNF114, RNF126, RNF169, RNF187, RNF2, RNF20, RNF213, RNF214, RNF220, RNF31, RNF34, RNF40, RNF7, RSPRY1, RUFY1, SH3RF1, SHARPIN, SKP1, SMURF1, SMURF2, SOCS6, SPOP, STUB1, SUGT1, TNFAIP3, TRAF1, TRAF2, TRIM21, TRIM24, TRIM25, TRIM27, TRIM28, TRIM33, TRIM47, TRIM56, TRIM59, TRIM65, TRIM9, TRIP12, UBE2O, UBE3A, UBE3C, UBE4A, UBE4B, UBR1, UBR2, UBR3, UBR4, UBR5, UBR7, UFL1, UHRF1, UNK, VHL, VPS11, VPS18, VPS8, WDR26, WDSUB1, WWP1, WWP2, XIAP, ZC3HC1, ZFAND3, ZFAND5, ZFP91, ZFPL1, ZMIZ1, ZMIZ2, ZNF598

Column: NIHMS1525330-supplement-Dataset_1.xlsx-E3_proteins_ref1-Symbol; NIHMS1525330-supplement-Dataset_1.xlsx-E3_sites_ref1-Symbol
Caption: engaged (> 75%) by KB02-SLF (10 µM, 2 h) in HEK293T cells by isoTOP-ABPP (**Supplementary Dataset 1**)
Genes (177): ABTB3, ANAPC11, ANAPC15, ANAPC16, ANAPC2, ANAPC5, ANAPC7, ANKFY1, APPBP2, ARIH1, ASB1, ASB9, ATRX, BABAM2, BACH1, BIRC6, BRAP, BRCA1, CAND1, CBL, CBLB, CBLL1, CBX4, CDC16, CDC23, CDC27, CDC73, CNOT4, COMMD5, COMMD6, COMMD9, CRBN, CUL2, CUL3, CUL4A, CUL4B, DCAF1, DCAF13, DCAF5, DCAF7, DCUN1D1, DDB2, DTL, DTX2, DTX3L, ELOA, ELOB, ELOC, FBXL18, FBXL6, FBXO22, FBXO30, FBXO4, FBXO7, FBXO9, GAN, HECTD1, HECW1, HECW2, HERC1, HERC2, HERC4, HINT1, HLTF, HUWE1, IRF2BP1, IRF2BP2, IRF2BPL, ITCH, IVNS1ABP, KBTBD11, KBTBD2, KBTBD4, KCTD12, KCTD3, KCTD5, KDM2A, KEAP1, KLHDC3, KLHL11, KLHL36, LGALS3BP, LRRC41, LRSAM1, MARCHF5, MARCHF6, MED8, MGRN1, MID1, MKRN1, MKRN3, MSL1, MYCBP2, NACC1, NACC2, NEDD4, NEDD4L, NFX1, NOSIP, NSD2, OTUD7A, OTUD7B, PCBP2, PCGF5, PDLIM2, PHRF1, PIAS2, PIAS3, PML, PPIL2, PRPF19, RAD18, RANBP2, RBBP6, RFFL, RING1, RNF114, RNF126, RNF2, RNF20, RNF213, RNF214, RNF220, RNF31, RNF40, RNF7, RSPRY1, RUFY1, SH3RF1, SHARPIN, SKP1, SMURF1, SMURF2, SOCS6, SPOP, STUB1, SUGT1, TNFAIP3, TRAF2, TRIM24, TRIM25, TRIM27, TRIM28, TRIM33, TRIM47, TRIM56, TRIM59, TRIM65, TRIP12, UBE2O, UBE3A, UBE3C, UBE4A, UBE4B, UBR1, UBR2, UBR3, UBR4, UBR5, UBR7, UFL1, UHRF1, UNK, VPS11, VPS18, WDR26, WDSUB1, WWP1, WWP2, XIAP, ZC3HC1, ZFAND3, ZFAND5, ZFP91, ZFPL1, ZMIZ2, ZNF598

Column: NIHMS1525330-supplement-Dataset_1.xlsx-E3_proteins_ref2-Symbol; NIHMS1525330-supplement-Dataset_1.xlsx-E3_sites_ref2-Symbol
Caption: engaged (> 75%) by KB02-SLF (10 µM, 2 h) in HEK293T cells by isoTOP-ABPP (**Supplementary Dataset 1**)
Genes (111): ANAPC11, ANAPC16, ANAPC5, ANAPC7, ANKFY1, ARIH1, ARIH2, BABAM2, BACH2, BCL6, BIRC6, CAND1, CBL, CDC16, CDC73, CNOT4, COMMD5, COMMD6, CRBN, CUL2, CUL3, CUL4A, CUL4B, CUL5, DCAF1, DCAF7, DCUN1D1, DDB1, DTX2, ELOB, ELOC, FBXL18, FBXO30, HECTD1, HECTD4, HECW1, HERC1, HERC4, HINT1, HUWE1, IRF2BP1, IRF2BP2, IRF2BPL, KBTBD8, KCTD12, KCTD5, KDM2A, KEAP1, KLHDC3, KLHL36, KLHL5, LGALS3BP, LRRC41, MED8, MEX3C, MYCBP2, NACC1, NOSIP, NSMCE2, PCBP2, PELI1, PIAS2, PIAS4, PML, PPIL2, PRPF19, RAD18, RANBP2, RING1, RNF113A, RNF114, RNF126, RNF2, RNF20, RNF213, RNF214, RNF31, RNF40, RNF7, RUFY1, SHARPIN, SKP1, SMURF1, SMURF2, STUB1, SUGT1, TRAF2, TRIM24, TRIM25, TRIM28, TRIM33, TRIM47, TRIM65, TRIP12, UBE2O, UBE3A, UBE4A, UBR1, UBR2, UBR3, UBR4, UBR5, UBR7, VHL, VPS18, WDR26, ZC3HC1, ZFAND3, ZFP91, ZFPL1, ZMIZ1

Column: NIHMS1525330-supplement-Dataset_1.xlsx-E3_proteins_ref3-Symbol; NIHMS1525330-supplement-Dataset_1.xlsx-E3_sites_ref3-Symbol
Caption: engaged (> 75%) by KB02-SLF (10 µM, 2 h) in HEK293T cells by isoTOP-ABPP (**Supplementary Dataset 1**)
Genes (61): ABTB3, ANAPC5, ANAPC7, ANKFY1, BABAM2, BACH1, CAND1, CBL, CRBN, DCAF1, DCAF7, DTX3L, EGR2, ELOB, HECTD1, HERC4, HINT1, HUWE1, KDM2A, KLHL36, MYCBP2, NOSIP, PCBP2, PDLIM2, PML, PRPF19, RANBP2, RING1, RNF113A, RNF114, RNF2, RNF213, RNF214, RNF31, RNF40, RUFY1, SKP1, SPOP, STUB1, SUGT1, TNFAIP3, TRAF1, TRAF2, TRIM21, TRIM25, TRIM28, TRIM56, TRIP12, UBE2O, UBE3A, UBR1, UBR4, UBR5, UBR7, UFL1, UNK, VPS11, VPS18, VPS8, WDR26, ZC3HC1

Column: NIHMS1525330-supplement-Dataset_1.xlsx-E3_proteins_this_study-Symbol; NIHMS1525330-supplement-Dataset_1.xlsx-E3_sites_this_study-Symbol
Caption: engaged (> 75%) by KB02-SLF (10 µM, 2 h) in HEK293T cells by isoTOP-ABPP (**Supplementary Dataset 1**)
Genes (96): ANAPC10, ANAPC16, ANAPC5, ANAPC7, ANKFY1, BIRC6, BRAP, BTBD10, CAND1, CBL, CBX4, CCDC22, CDC16, CDC73, CNOT4, COMMD6, COMMD9, CRBN, CUL3, CUL4B, DCAF1, DCAF12, DCAF13, DCAF16, DCAF7, DCUN1D1, DTL, ELOB, ELOC, FBXO22, FBXO30, FBXO5, FEM1B, HECTD1, HINT1, HLTF, HUWE1, IRF2BP1, IRF2BP2, IVNS1ABP, KCTD12, KCTD3, KEAP1, KLHDC3, LRR1, LRRC41, MED8, MKRN1, MYCBP2, NACC1, NACC2, NFX1, NOSIP, NSD2, OBI1, PATZ1, PCBP2, PML, RAD18, RANBP2, RFWD3, RING1, RNF113A, RNF114, RNF169, RNF187, RNF2, RNF20, RNF220, RNF34, RNF40, RNF7, RUFY1, SH3RF1, SKP1, SPOP, STUB1, SUGT1, TRAF2, TRIM28, TRIM65, TRIM9, TRIP12, UBE2O, UBE3A, UBR1, UBR5, UBR7, UHRF1, VHL, WDR26, XIAP, ZC3HC1, ZFAND5, ZFP91, ZNF598

Column: NIHMS1525330-supplement-Dataset_1.xlsx-Human_E3_ligases-Symbol
Caption: engaged (> 75%) by KB02-SLF (10 µM, 2 h) in HEK293T cells by isoTOP-ABPP (**Supplementary Dataset 1**)
Genes (678): ABTB1, ABTB2, ABTB3, AMBRA1, AMFR, ANAPC1, ANAPC10, ANAPC11, ANAPC13, ANAPC15, ANAPC16, ANAPC2, ANAPC4, ANAPC5, ANAPC7, ANKFY1, ANKIB1, APPBP2, AREL1, ARIH1, ARIH2, ARK2C, ARMC5, ASB1, ASB10, ASB11, ASB12, ASB13, ASB14, ASB15, ASB16, ASB17, ASB18, ASB2, ASB3, ASB4, ASB5, ASB6, ASB7, ASB8, ASB9, ATRX, BABAM2, BACH1, BACH2, BARD1, BCL6, BCL6B, BFAR, BIRC2, BIRC3, BIRC6, BIRC7, BMI1, BRAP, BRCA1, BTBD1, BTBD10, BTBD17, BTBD18, BTBD19, BTBD2, BTBD3, BTBD6, BTBD7, BTBD8, BTBD9, BTRC, CAND1, CAND2, CBL, CBLB, CBLC, CBLL1, CBLL2, CBX4, CCDC22, CCIN, CCL18, CCNB1IP1, CCNF, CDC16, CDC20, CDC23, CDC27, CDC73, CGRRF1, CHFR, CISH, CLU, CNOT4, COMMD2, COMMD3, COMMD5, COMMD6, COMMD9, COP1, CRBN, CUL1, CUL2, CUL3, CUL4A, CUL4B, CUL5, CUL7, CUL9, DCAF1, DCAF10, DCAF11, DCAF12, DCAF12L1, DCAF12L2, DCAF13, DCAF15, DCAF16, DCAF17, DCAF4, DCAF4L1, DCAF4L2, DCAF5, DCAF6, DCAF7, DCAF8L1, DCAF8L2, DCST1, DCUN1D1, DDB1, DDB2, DET1, DPF1, DTL, DTX1, DTX2, DTX3, DTX3L, DTX4, DZIP3, E4F1, ECT2L, EGR2, ELOA, ELOB, ELOC, ENC1, ERCC8, FANCL, FBH1, FBXL12, FBXL13, FBXL14, FBXL15, FBXL16, FBXL17, FBXL18, FBXL19, FBXL2, FBXL20, FBXL22, FBXL3, FBXL4, FBXL5, FBXL6, FBXL7, FBXL8, FBXO10, FBXO11, FBXO15, FBXO16, FBXO17, FBXO2, FBXO21, FBXO22, FBXO24, FBXO25, FBXO27, FBXO28, FBXO3, FBXO30, FBXO31, FBXO32, FBXO33, FBXO34, FBXO36, FBXO38, FBXO39, FBXO4, FBXO40, FBXO41, FBXO42, FBXO43, FBXO44, FBXO45, FBXO46, FBXO47, FBXO48, FBXO5, FBXO6, FBXO7, FBXO8, FBXO9, FBXW10, FBXW10B, FBXW11, FBXW12, FBXW2, FBXW4, FBXW5, FBXW7, FBXW8, FBXW9, FEM1A, FEM1B, FEM1C, G2E3, GAN, GMCL1, GTF2H2, GZF1, HACE1, HECTD1, HECTD2, HECTD3, HECTD4, HECW1, HECW2, HERC1, HERC2, HERC3, HERC4, HERC5, HERC6, HIC1, HIC2, HINT1, HLTF, HUWE1, IBTK, IRF2BP1, IRF2BP2, IRF2BPL, ITCH, IVNS1ABP, KBTBD11, KBTBD12, KBTBD13, KBTBD2, KBTBD3, KBTBD4, KBTBD6, KBTBD7, KBTBD8, KCMF1, KCTD1, KCTD10, KCTD11, KCTD12, KCTD13, KCTD14, KCTD15, KCTD16, KCTD17, KCTD2, KCTD20, KCTD21, KCTD3, KCTD4, KCTD5, KCTD6, KCTD7, KCTD8, KCTD9, KDM2A, KDM2B, KEAP1, KIAA1586, KLHDC10, KLHDC2, KLHDC3, KLHL1, KLHL10, KLHL11, KLHL12, KLHL13, KLHL14, KLHL15, KLHL17, KLHL18, KLHL2, KLHL20, KLHL21, KLHL22, KLHL23, KLHL24, KLHL25, KLHL26, KLHL27, KLHL28, KLHL29, KLHL3, KLHL30, KLHL31, KLHL32, KLHL33, KLHL34, KLHL35, KLHL36, KLHL38, KLHL4, KLHL40, KLHL41, KLHL42, KLHL5, KLHL6, KLHL7, KLHL8, KLHL9, LGALS3BP, LNX1, LNX2, LONRF1, LONRF2, LONRF3, LRR1, LRRC41, LRSAM1, LTN1, LZTR1, MAP3K1, MARCHF1, MARCHF10, MARCHF11, MARCHF2, MARCHF3, MARCHF4, MARCHF5, MARCHF6, MARCHF7, MARCHF8, MARCHF9, MDM2, MDM4, MED8, MEX3A, MEX3B, MEX3C, MEX3D, MGRN1, MIB1, MIB2, MID1, MID2, MKRN1, MKRN2, MKRN3, MNAT1, MSL1, MSL2, MUL1, MYCBP2, MYLIP, MYNN, NACC1, NACC2, NEDD4, NEDD4L, NEURL1, NEURL1B, NEURL2, NEURL3, NFX1, NFXL1, NHLRC1, NOSIP, NSD2, NSMCE1, NSMCE2, OBI1, OSTM1, OTUD7A, OTUD7B, PATZ1, PCBP2, PCGF1, PCGF2, PCGF3, PCGF5, PCGF6, PDLIM2, PDZRN3, PDZRN4, PELI1, PELI2, PELI3, PEX10, PEX12, PEX2, PHF23, PHF7, PHRF1, PIAS1, PIAS2, PIAS3, PIAS4, PJA1, PJA2, PML, PPIL2, PRKN, PRPF19, RABGEF1, RAD18, RAG1, RANBP2, RAPSN, RBBP6, RBCK1, RBX1, RC3H1, RC3H2, RCBTB1, RCBTB2, RCHY1, RFFL, RFPL1, RFPL3, RFPL4A, RFPL4B, RFWD3, RING1, RLIM, RNF10, RNF103, RNF11, RNF111, RNF112, RNF113A, RNF113B, RNF114, RNF115, RNF121, RNF122, RNF123, RNF125, RNF126, RNF128, RNF13, RNF130, RNF133, RNF135, RNF138, RNF139, RNF14, RNF141, RNF144A, RNF144B, RNF145, RNF146, RNF148, RNF149, RNF150, RNF151, RNF152, RNF157, RNF166, RNF167, RNF168, RNF169, RNF17, RNF170, RNF175, RNF180, RNF181, RNF182, RNF183, RNF185, RNF186, RNF187, RNF19A, RNF19B, RNF2, RNF20, RNF207, RNF208, RNF212, RNF212B, RNF213, RNF214, RNF215, RNF216, RNF217, RNF220, RNF222, RNF223, RNF224, RNF225, RNF24, RNF25, RNF26, RNF31, RNF32, RNF34, RNF38, RNF39, RNF4, RNF40, RNF41, RNF43, RNF44, RNF5, RNF6, RNF7, RNF8, RNFT1, RNFT2, RSPRY1, RUFY1, SH3RF1, SH3RF2, SH3RF3, SHARPIN, SHKBP1, SHPRH, SIAH1, SIAH2, SKP1, SKP2, SLX4, SMURF1, SMURF2, SOCS1, SOCS2, SOCS3, SOCS4, SOCS5, SOCS6, SOCS7, SPOP, SPOPL, SPSB1, SPSB2, SPSB3, SPSB4, STUB1, SUGT1, SYVN1, TMEM129, TNFAIP1, TNFAIP3, TNIP1, TOPORS, TRAF1, TRAF2, TRAF3, TRAF4, TRAF5, TRAF6, TRAF7, TRAIP, TRIM10, TRIM11, TRIM13, TRIM15, TRIM17, TRIM2, TRIM21, TRIM22, TRIM23, TRIM24, TRIM25, TRIM26, TRIM27, TRIM28, TRIM3, TRIM31, TRIM32, TRIM33, TRIM34, TRIM35, TRIM36, TRIM37, TRIM38, TRIM39, TRIM4, TRIM40, TRIM41, TRIM42, TRIM43, TRIM45, TRIM46, TRIM47, TRIM48, TRIM49, TRIM49B, TRIM49D1, TRIM5, TRIM50, TRIM51, TRIM52, TRIM54, TRIM55, TRIM56, TRIM58, TRIM59, TRIM6, TRIM60, TRIM61, TRIM62, TRIM63, TRIM64, TRIM64C, TRIM65, TRIM67, TRIM68, TRIM69, TRIM7, TRIM71, TRIM72, TRIM74, TRIM77, TRIM8, TRIM9, TRIML1, TRIML2, TRIP12, TRPC4AP, TTC3, TULP4, UBAC1, UBE2O, UBE3A, UBE3B, UBE3C, UBE3D, UBE4A, UBE4B, UBOX5, UBR1, UBR2, UBR3, UBR4, UBR5, UBR7, UFL1, UHRF1, UHRF2, UNK, UNKL, VHL, VPS11, VPS18, VPS41, VPS8, WDR26, WDSUB1, WDTC1, WSB1, WSB2, WWP1, WWP2, XIAP, ZBTB48, ZC3HC1, ZFAND3, ZFAND4, ZFAND5, ZFAND6, ZFP91, ZFPL1, ZMIZ1, ZMIZ2, ZNF451, ZNF598, ZNRF1, ZNRF2, ZNRF3, ZNRF4, ZSWIM2, ZYG11B
